Paper: PMC12414738
Gene lists read by software from the paper's tables and supplementary files (Rummagene). Names were converted to human gene symbols, whatever the organism studied; row order is not kept.

Column: Table1.xlsx-00_Table_S1_List_of_332_lactyla-Gene
Genes (314): ACAT2, ACIN1, ADAR, ADNP, AHNAK, ALB, ALDH1A1, ALDOA, ALDOB, ALYREF, ARGLU1, ARID1A, ARID3A, ARID3B, ARPP19, BCLAF1, BOLA2, BRD4, BTF3, BZW1, BZW2, C19orf53, CACYBP, CALD1, CALM1, CALML5, CALR, CBR1, CBX3, CBX5, CCNA2, CCT5, CD2BP2, CDC5L, CDV3, CDYL, CEBPZ, CFDP1, CHD4, CHERP, CNN2, CNN3, COPS4, CRABP2, CSRP1, CSRP2, CWC15, DDX17, DDX18, DDX21, DDX39A, DDX39B, DDX3X, DDX41, DDX42, DDX46, DDX5, DECR1, DFFA, DHRS7, DHX16, DHX9, EAF1, ECHDC1, EDF1, EEF1A1, EEF1G, EEF2, EHMT2, EIF3D, EIF3J, EIF4G1, EIF4G2, EIF4H, EMG1, ENO1, ENSA, FABP5, FAM50A, FKBP3, FLYWCH2, FUBP1, G6PD, GAPDH, GATAD2A, GATAD2B, GFAP, GIGYF2, GTF2F1, GTF2I, H1-2, H1-3, H1-5, H2AJ, H2AX, H2AZ1, H2AZ2, H2BC12, H2BC13, H2BC14, H2BC15, H2BC17, H2BC18, H2BC21, H2BC26, H2BC3, H2BC5, H2BC9, H3-3A, H3C1, H3C15, H4C1, HCFC1, HDAC1, HDAC2, HDGF, HDGFL2, HEXIM1, HLTF, HMGA1, HMGB1, HMGN1, HMGN2, HMGN3, HMGN4, HNRNPA1, HNRNPC, HNRNPD, HNRNPF, HNRNPH1, HNRNPK, HNRNPL, HNRNPM, HNRNPU, HSDL2, HSPE1, IARS2, IFI16, IK, IKZF1, ILF2, ILF3, IRF2BP2, JMJD1C, JPT1, JPT2, KHDRBS1, KHSRP, KIF2C, KRT1, KRT10, LAP3, LCP1, LDHB, LEMD3, LGALS1, LRPPRC, LSP1, MAGOH, MAGOHB, MAP2K4, MAPRE1, MBD2, MBP, MDC1, MKI67, MNDA, MPHOSPH6, MSN, MTA1, MTA2, MYH13, NCDN, NEFL, NHLRC2, NOC3L, NOLC1, NONO, NOP2, NPM1, NSUN2, NUCKS1, NUCLEOLIN, NUDT21, NUDT5, NUP133, NUP50, PABPC1, PABPN1, PAK2, PARP1, PCBP1, PCBP2, PCMT1, PCNP, PDAP1, PDLIM1, PES1, PFKM, PFKP, PFN1, PGK1, PHC3, PHF6, PKM, POLDIP3, PPIA, PPIL4, PPM1G, PPP1CB, PPP1CC, PPP1R2B, PRAM1, PRCC, PRDX1, PRKDC, PRPF6, PSMA7, PSMC1, PSME3IP1, PTBP1, PTMA, RACGAP1, RALYL, RAN, RANBP2, RB1, RBM10, RBM14, RBM17, RBM25, RBM39, RBMX, RCC2, RECQL, RFC1, RFC4, RIMS1, RPA1, RPL13, RPL14, RPL22, RPL24, RPL29, RPL5, RPS11, RPS23, RPS27A, RRP1B, RSL1D1, S100A11, S100A4, S100A6, SAFB, SARNP, SATB1, SET, SF3A1, SF3B1, SFPQ, SH3GL1, SMARCA5, SMARCC1, SMARCC2, SMC3, SNRPA1, SOD1, SPR, SRP14, SRRM1, SRRM2, SSB, STMN1, SUB1, SUMO2, TCOF1, TERF2, THOC2, THRAP3, THUMPD1, TKT, TMA7, TMPO, TMSB4X, TOP2B, TP53, TPM4, TPR, TRIM28, TRIR, TSSC4, U2AF2, U2SURP, UBE2E1, UBE2M, UPF1, VARS1, VIM, WAS, WBP11, WDR33, WIZ, XPO5, XRCC4, YLPM1, ZC3H18, ZC3H4, ZMYM3, ZNF207, ZNF280C, ZNF706, ZNFX1, ZRANB2, ZYX

Column: Table9.xlsx-KnockTF_CSRP2-T_co_F
Genes (156): ABT1, ACTN4, AEBP1, AGO2, AR, ARID1A, ARID2, ARNT, ASXL1, ATF4, ATM, BCL6, BCLAF1, BHLHE40, BMI1, BRD4, CALR, CAMTA1, CBX2, CDC5L, CDK7, CDX2, CEBPB, CHD1, CIC, CITED2, CIZ1, CNOT7, CREBBP, DDX1, DNMT1, DNMT3A, DPF2, E2F1, E2F2, E2F7, EGR2, EHF, EIF2AK2, ELK1, ELK3, EP300, ERF, ETS1, EWSR1, EZH2, FIP1L1, FOXA1, FOXM1, FOXO1, FOXP1, GATA2, GTF2B, HDAC5, HDGF, HMGA1, HMGN3, HNF4G, HNRNPK, HNRNPLL, HNRNPUL1, HOXC6, HSF1, ID1, IKZF2, ILF2, JARID2, JUN, KAT6A, KDM5A, KLF5, KLF7, LDB1, MAF, MAFK, MAP3K7, MEF2A, MITF, MTA2, MYC, MYCN, MYT1L, NFAT5, NFATC3, NFE2L1, NFE2L2, NFKB2, NFKBIA, NFX1, NKRF, NONO, NPM1, NR2E1, NUP35, PARP1, PCBP1, PCBP2, PLAG1, POSTN, POU2AF1, PRDM1, PRMT1, PRPF4, PTBP1, PTEN, PTPN14, RBM15, RBM39, RELA, RELB, RUNX1, SAFB2, SIRT1, SIX4, SMARCA1, SMARCA2, SMARCA4, SNAI2, SNRNP70, SOX17, SOX2, SOX4, SOX9, SP1, SSB, STAT3, STRAP, SUB1, SUFU, TAL1, TARDBP, TBL1XR1, TBX3, TET1, TFAP2C, TFAP4, TLE2, TLE4, TP53, TP63, TWIST1, TWIST2, TXNIP, U2AF2, UBE2L3, USP22, USP7, VEZF1, YBX1, YY1, ZC3H8, ZFP36L1, ZFX, ZIC5, ZNF148, ZNF622

Column: Table9.xlsx-KnockTF_FUBP1-T_co_F
Genes (63): ARNT, BCLAF1, CALR, CDK7, CREBBP, DAXX, DDX5, DPF2, E2F2, EHF, ELK3, ERF, ETV6, EZH2, FIP1L1, FOXA2, FOXM1, FUBP1, GATA3, GTF2B, HMGA1, HNRNPLL, HNRNPU, HNRNPUL1, HOXB7, HSF1, ILF2, IRF2, JUN, MAF, MITF, MYCN, NFATC3, NFE2L1, NFKB1, NFX1, PARP1, PCBP2, PHB1, RELB, RUNX1, SAFB2, SIX4, SMARCA1, SMARCA4, SOX11, SOX9, SP1, STAT3, SUFU, TAL1, TARDBP, TFAP4, TP53, TP63, TXNIP, USP22, USP7, YY1, ZFP36L1, ZIC2, ZNF148, ZNF622
